Source: Rummagene, which extracts columns of genes from supplementary tables. Genes are given as human symbols even where the study used another organism, and not in the table's order.

Genes (7): CXCL3 CXCL2 CXCL6 CXCL1 CXCL8 PPBP CXCL5
Column: v1.xml-Table_1-ELR_CXC_ChemokinesLigands_for_CXCR1_and_CXCR2

Genes (8): CXCL12 CXCL11 CXCL14 CXCL10 CXCL13 CXCL9 CXCL16 PF4
Column: v1.xml-Table_1-Unnamed_3

Genes (6): PF4 CXCL14 CXCL11 CXCL13 CXCL10 CXCL9
Column: v1.xml-Table_1-Unnamed_4

Genes (5): CXCL11 PF4 CXCL9 CXCL13 CXCL14
Column: v1.xml-Table_1-Unnamed_5

Paper: PMC3175305
